Paper: PMC6294258 (part 2 of 2)
Gene lists read by software from the paper's tables and supplementary files (Rummagene). Names were converted to human gene symbols, whatever the organism studied; row order is not kept.

Column: 41467_2018_7232_MOESM4_ESM.xlsx-Sheet1-Glycerolipid_Metabolism
Caption: by taking the absolute value of the log FC multiplied by the –log(adjusted p value):1\documentclass[1**2**]  Supplementary Dataset 2
Genes (59): AGK AGPAT1 AGPAT2 AGPAT3 AGPAT4 AGPAT5 AKR1A1 AKR1B1 AKR1B10 ALDH1B1 ALDH2 ALDH3A2 ALDH7A1 ALDH9A1 CEL DGAT1 DGAT2 DGKA DGKB DGKD DGKE DGKG DGKH DGKI DGKK DGKQ DGKZ GK GK2 GLA GLYCTK GPAM GPAT2 GPAT3 GPAT4 LCLAT1 LIPC LIPF LIPG LPIN1 LPIN2 LPIN3 LPL MBOAT1 MBOAT2 MGLL MOGAT1 MOGAT2 MOGAT3 PLPP1 PLPP2 PLPP3 PNLIP PNLIPRP1 PNLIPRP2 PNLIPRP3 PNPLA2 PNPLA3 TKFC

Column: 41467_2018_7232_MOESM4_ESM.xlsx-Sheet1-Glycerophospholipid_Metabolism
Caption: by taking the absolute value of the log FC multiplied by the –log(adjusted p value):1\documentclass[1**2**]  Supplementary Dataset 2
Genes (94): ACHE ADPRM AGPAT1 AGPAT2 AGPAT3 AGPAT4 AGPAT5 CDIPT CDS1 CDS2 CEPT1 CHAT CHKA CHKB CHPT1 CRLS1 DGKA DGKB DGKD DGKE DGKG DGKH DGKI DGKK DGKQ DGKZ ETNK1 ETNK2 ETNPPL GNPAT GPAM GPAT2 GPAT3 GPAT4 GPCPD1 GPD1 GPD1L GPD2 JMJD7-PLA2G4B LCAT LCLAT1 LPCAT1 LPCAT2 LPCAT3 LPCAT4 LPGAT1 LPIN1 LPIN2 LPIN3 LYPLA1 LYPLA2 MBOAT1 MBOAT2 MBOAT7 PCYT1A PCYT1B PCYT2 PEMT PGS1 PHOSPHO1 PISD PLA2G10 PLA2G12A PLA2G12B PLA2G15 PLA2G1B PLA2G2A PLA2G2C PLA2G2D PLA2G2E PLA2G2F PLA2G3 PLA2G4A PLA2G4B PLA2G4C PLA2G4D PLA2G4E PLA2G4F PLA2G5 PLA2G6 PLAAT3 PLB1 PLD1 PLD2 PLD3 PLD4 PLPP1 PLPP2 PLPP3 PNPLA6 PNPLA7 PTDSS1 PTDSS2 SELENOI

Column: 41467_2018_7232_MOESM4_ESM.xlsx-Sheet1-Ether_Lipid_Metabolism
Caption: by taking the absolute value of the log FC multiplied by the –log(adjusted p value):1\documentclass[1**2**]  Supplementary Dataset 2
Genes (45): AGPS CEPT1 CHPT1 ENPP2 ENPP6 GAL3ST1 JMJD7-PLA2G4B LPCAT1 LPCAT2 LPCAT4 PAFAH1B1 PAFAH1B2 PAFAH1B3 PAFAH2 PLA2G10 PLA2G12A PLA2G12B PLA2G1B PLA2G2A PLA2G2C PLA2G2D PLA2G2E PLA2G2F PLA2G3 PLA2G4A PLA2G4B PLA2G4C PLA2G4D PLA2G4E PLA2G4F PLA2G5 PLA2G6 PLA2G7 PLAAT3 PLB1 PLD1 PLD2 PLD3 PLD4 PLPP1 PLPP2 PLPP3 SELENOI TMEM86B UGT8

Column: 41467_2018_7232_MOESM4_ESM.xlsx-Sheet1-Shingolipid_Metabolism
Caption: by taking the absolute value of the log FC multiplied by the –log(adjusted p value):1\documentclass[1**2**]  Supplementary Dataset 2
Genes (47): ACER1 ACER2 ACER3 ARSA ASAH1 ASAH2 B4GALT6 CERK CERS1 CERS2 CERS3 CERS4 CERS5 CERS6 DEGS1 DEGS2 ENPP7 GAL3ST1 GALC GBA1 GBA2 GLA GLB1 KDSR NEU1 NEU2 NEU3 NEU4 PLPP1 PLPP2 PLPP3 SGMS1 SGMS2 SGPL1 SGPP1 SGPP2 SMPD1 SMPD2 SMPD3 SMPD4 SPHK1 SPHK2 SPTLC1 SPTLC2 SPTLC3 UGCG UGT8

Column: 41467_2018_7232_MOESM4_ESM.xlsx-Sheet1-Arachidonic_Acid_Metabolism
Caption: by taking the absolute value of the log FC multiplied by the –log(adjusted p value):1\documentclass[1**2**]  Supplementary Dataset 2
Genes (62): AKR1C3 ALOX12 ALOX12B ALOX15 ALOX15B ALOX5 CBR1 CBR3 CYP2B6 CYP2C19 CYP2C8 CYP2C9 CYP2E1 CYP2J2 CYP2U1 CYP4A11 CYP4F2 CYP4F3 CYP4F8 EPHX2 GGT1 GGT5 GPX1 GPX2 GPX3 GPX5 GPX6 GPX7 GPX8 HPGDS JMJD7-PLA2G4B LTA4H LTC4S PLA2G10 PLA2G12A PLA2G12B PLA2G1B PLA2G2A PLA2G2C PLA2G2D PLA2G2E PLA2G2F PLA2G3 PLA2G4A PLA2G4B PLA2G4C PLA2G4D PLA2G4E PLA2G4F PLA2G5 PLA2G6 PLAAT3 PLB1 PRXL2B PTGDS PTGES PTGES2 PTGES3 PTGIS PTGS1 PTGS2 TBXAS1

Column: 41467_2018_7232_MOESM4_ESM.xlsx-Sheet1-Linoleic_Acid_Metabolism
Caption: by taking the absolute value of the log FC multiplied by the –log(adjusted p value):1\documentclass[1**2**]  Supplementary Dataset 2
Genes (29): ALOX15 CYP1A2 CYP2C19 CYP2C8 CYP2C9 CYP2E1 CYP2J2 CYP3A4 JMJD7-PLA2G4B PLA2G10 PLA2G12A PLA2G12B PLA2G1B PLA2G2A PLA2G2C PLA2G2D PLA2G2E PLA2G2F PLA2G3 PLA2G4A PLA2G4B PLA2G4C PLA2G4D PLA2G4E PLA2G4F PLA2G5 PLA2G6 PLAAT3 PLB1

Column: 41467_2018_7232_MOESM4_ESM.xlsx-Sheet1-alpha-Linoleic_Acid_Metabolism
Caption: by taking the absolute value of the log FC multiplied by the –log(adjusted p value):1\documentclass[1**2**]  Supplementary Dataset 2
Genes (25): ACAA1 ACOX1 ACOX3 FADS2 JMJD7-PLA2G4B PLA2G10 PLA2G12A PLA2G12B PLA2G1B PLA2G2A PLA2G2C PLA2G2D PLA2G2E PLA2G2F PLA2G3 PLA2G4A PLA2G4B PLA2G4C PLA2G4D PLA2G4E PLA2G4F PLA2G5 PLA2G6 PLAAT3 PLB1

Column: 41467_2018_7232_MOESM4_ESM.xlsx-Sheet1-Biosynthesis_of_Unsaturated_Fatty_Acids
Caption: by taking the absolute value of the log FC multiplied by the –log(adjusted p value):1\documentclass[1**2**]  Supplementary Dataset 2
Genes (23): ACAA1 ACOT1 ACOT2 ACOT4 ACOT7 ACOX1 ACOX3 BAAT ELOVL2 ELOVL5 ELOVL6 FADS1 FADS2 HACD1 HACD2 HACD3 HACD4 HADHA HSD17B12 PECR SCD SCD5 TECR

Column: 41467_2018_7232_MOESM4_ESM.xlsx-Sheet1-Purine_Metabolism
Caption: by taking the absolute value of the log FC multiplied by the –log(adjusted p value):1\documentclass[1**2**]  Supplementary Dataset 2
Genes (173): ADA ADA2 ADCY1 ADCY10 ADCY2 ADCY3 ADCY4 ADCY5 ADCY6 ADCY7 ADCY8 ADCY9 ADK ADPRM ADSL ADSS1 ADSS2 AK1 AK2 AK3 AK4 AK5 AK6 AK7 AK8 AK9 ALLC AMPD1 AMPD2 AMPD3 APRT ATIC CANT1 DCK DGUOK ENPP1 ENPP3 ENPP4 ENTPD1 ENTPD2 ENTPD3 ENTPD4 ENTPD5 ENTPD6 ENTPD8 FHIT GART GDA GMPR GMPR2 GMPS GUCY1A1 GUCY1A2 GUCY1B1 GUCY2C GUCY2D GUCY2F GUK1 HDDC3 HPRT1 IMPDH1 IMPDH2 ITPA NME1 NME1-NME2 NME2 NME3 NME4 NME6 NME7 NPR1 NPR2 NT5C NT5C1A NT5C1B NT5C1B-RDH14 NT5C2 NT5C3A NT5C3B NT5E NT5M NTPCR NUDT16 NUDT2 NUDT5 NUDT9 PAICS PAPSS1 PAPSS2 PDE10A PDE11A PDE1A PDE1B PDE1C PDE2A PDE3A PDE3B PDE4A PDE4B PDE4C PDE4D PDE5A PDE6A PDE6B PDE6C PDE6D PDE6G PDE6H PDE7A PDE7B PDE8A PDE8B PDE9A PFAS PGM1 PGM2 PKLR PKM PNP PNPT1 POLA1 POLA2 POLD1 POLD2 POLD3 POLD4 POLE POLE2 POLE3 POLE4 POLR1A POLR1B POLR1C POLR1D POLR1E POLR1F POLR1H POLR2A POLR2B POLR2C POLR2D POLR2E POLR2F POLR2G POLR2H POLR2I POLR2J POLR2J2 POLR2J3 POLR2K POLR2L POLR3A POLR3B POLR3C POLR3D POLR3E POLR3F POLR3G POLR3GL POLR3H POLR3K PPAT PRIM1 PRIM2 PRPS1 PRPS1L1 PRPS2 PRUNE1 RRM1 RRM2 RRM2B URAD XDH

Column: 41467_2018_7232_MOESM4_ESM.xlsx-Sheet1-Pyrimidine_Metabolism
Caption: by taking the absolute value of the log FC multiplied by the –log(adjusted p value):1\documentclass[1**2**]  Supplementary Dataset 2
Genes (104): AK9 CAD CANT1 CDA CMPK1 CMPK2 CTPS1 CTPS2 DCK DCTD DCTPP1 DHODH DPYD DPYS DTYMK DUT ENPP1 ENPP3 ENTPD1 ENTPD3 ENTPD4 ENTPD5 ENTPD6 ENTPD8 NME1 NME1-NME2 NME2 NME3 NME4 NME6 NME7 NT5C NT5C1A NT5C1B NT5C1B-RDH14 NT5C2 NT5C3A NT5C3B NT5E NT5M NUDT2 PNP PNPT1 POLA1 POLA2 POLD1 POLD2 POLD3 POLD4 POLE POLE2 POLE3 POLE4 POLR1A POLR1B POLR1C POLR1D POLR1E POLR1F POLR1H POLR2A POLR2B POLR2C POLR2D POLR2E POLR2F POLR2G POLR2H POLR2I POLR2J POLR2J2 POLR2J3 POLR2K POLR2L POLR3A POLR3B POLR3C POLR3D POLR3E POLR3F POLR3G POLR3GL POLR3H POLR3K PRIM1 PRIM2 RRM1 RRM2 RRM2B TK1 TK2 TXNRD1 TXNRD2 TXNRD3 TYMP TYMS UCK1 UCK2 UCKL1 UMPS UPB1 UPP1 UPP2 UPRT

Column: 41467_2018_7232_MOESM4_ESM.xlsx-Sheet1-Alanine_Aspartate_and_Glutamate_Metabolism
Caption: by taking the absolute value of the log FC multiplied by the –log(adjusted p value):1\documentclass[1**2**]  Supplementary Dataset 2
Genes (35): ABAT ADSL ADSS1 ADSS2 AGXT AGXT2 ALDH4A1 ALDH5A1 ASL ASNS ASPA ASPNAT ASS1 CAD CPS1 DDO FOLH1 GAD1 GAD2 GFPT1 GFPT2 GLS GLS2 GLUD1 GLUD2 GLUL GOT1 GOT2 GPT GPT2 IL4I1 NIT2 PPAT RIMKLA RIMKLB

Column: 41467_2018_7232_MOESM4_ESM.xlsx-Sheet1-Glycine_Serine_and_Threonine_Metabolism
Caption: by taking the absolute value of the log FC multiplied by the –log(adjusted p value):1\documentclass[1**2**]  Supplementary Dataset 2
Genes (39): AGXT AGXT2 ALAS1 ALAS2 ALDH7A1 AMT AOC2 AOC3 BHMT BPGM CBS CHDH CTH DAO DLD DMGDH GAMT GATM GCAT GCSH GLDC GLYCTK GNMT GRHPR MAOA MAOB PGAM1 PGAM2 PGAM4 PHGDH PIPOX PSAT1 PSPH SARDH SDS SDSL SHMT1 SHMT2 SRR

Column: 41467_2018_7232_MOESM4_ESM.xlsx-Sheet1-Cysteine_and_Methionine_Metabolism
Caption: by taking the absolute value of the log FC multiplied by the –log(adjusted p value):1\documentclass[1**2**]  Supplementary Dataset 2
Genes (44): ADI1 AGXT2 AHCY AHCYL1 AHCYL2 AMD1 APIP BCAT1 BCAT2 BHMT BHMT2 CBS CDO1 CTH DNMT1 DNMT3A DNMT3B ENOPH1 GCLC GCLM GOT1 GOT2 GSS IL4I1 LDHA LDHAL6A LDHAL6B LDHB LDHC MAT1A MAT2A MAT2B MDH1 MDH2 MPST MRI1 MTAP MTR SDS SDSL SMS SRM TAT TST

Column: 41467_2018_7232_MOESM4_ESM.xlsx-Sheet1-Valine_Leucine_and_Isoleucine_Degradation
Caption: by taking the absolute value of the log FC multiplied by the –log(adjusted p value):1\documentclass[1**2**]  Supplementary Dataset 2
Genes (48): AACS ABAT ACAA1 ACAA2 ACAD8 ACADM ACADS ACADSB ACAT1 ACAT2 ACSF3 AGXT2 ALDH1B1 ALDH2 ALDH3A2 ALDH6A1 ALDH7A1 ALDH9A1 AOX1 AUH BCAT1 BCAT2 BCKDHA BCKDHB DBT DLD ECHS1 EHHADH HADH HADHA HADHB HIBADH HIBCH HMGCL HMGCLL1 HMGCS1 HMGCS2 HSD17B10 IL4I1 IVD MCCC1 MCCC2 MCEE MMUT OXCT1 OXCT2 PCCA PCCB

Column: 41467_2018_7232_MOESM4_ESM.xlsx-Sheet1-Lysine_Degradation
Caption: by taking the absolute value of the log FC multiplied by the –log(adjusted p value):1\documentclass[1**2**]  Supplementary Dataset 2
Genes (59): AADAT AASS ACAT1 ACAT2 ALDH1B1 ALDH2 ALDH3A2 ALDH7A1 ALDH9A1 ASH1L BBOX1 CAMKMT COLGALT1 COLGALT2 DLST DOT1L ECHS1 EHHADH EHMT1 EHMT2 EZH1 EZH2 GCDH HADH HADHA HYKK KMT2A KMT2B KMT2C KMT2D KMT2E KMT5A KMT5B KMT5C NSD1 NSD2 NSD3 OGDH OGDHL PHYKPL PIPOX PLOD1 PLOD2 PLOD3 PRDM2 PRDM6 PRDM7 PRDM9 SETD1A SETD1B SETD2 SETD3 SETD7 SETDB1 SETDB2 SETMAR SUV39H1 SUV39H2 TMLHE

Column: 41467_2018_7232_MOESM4_ESM.xlsx-Sheet1-Arginine_Biosynthesis
Caption: by taking the absolute value of the log FC multiplied by the –log(adjusted p value):1\documentclass[1**2**]  Supplementary Dataset 2
Genes (21): ABHD14A-ACY1 ACY1 ARG1 ARG2 ASL ASS1 CPS1 GLS GLS2 GLUD1 GLUD2 GLUL GOT1 GOT2 GPT GPT2 NAGS NOS1 NOS2 NOS3 OTC

Column: 41467_2018_7232_MOESM4_ESM.xlsx-Sheet1-Arginine_and_Proline_Metabolism
Caption: by taking the absolute value of the log FC multiplied by the –log(adjusted p value):1\documentclass[1**2**]  Supplementary Dataset 2
Genes (49): AGMAT ALDH18A1 ALDH1B1 ALDH2 ALDH3A2 ALDH4A1 ALDH7A1 ALDH9A1 AMD1 AOC1 ARG1 ARG2 AZIN2 CARNS1 CKB CKM CKMT1A CKMT1B CKMT2 CNDP1 CNDP2 DAO GAMT GATM GOT1 GOT2 HOGA1 L3HYPDH LAP3 MAOA MAOB NOS1 NOS2 NOS3 OAT ODC1 P4HA1 P4HA2 P4HA3 PRODH PRODH2 PYCR1 PYCR2 PYCR3 SAT1 SAT2 SMOX SMS SRM

Column: 41467_2018_7232_MOESM4_ESM.xlsx-Sheet1-Histidine_Metabolism
Caption: by taking the absolute value of the log FC multiplied by the –log(adjusted p value):1\documentclass[1**2**]  Supplementary Dataset 2
Genes (24): ALDH1A3 ALDH1B1 ALDH2 ALDH3A1 ALDH3A2 ALDH3B1 ALDH3B2 ALDH7A1 ALDH9A1 AMDHD1 AOC1 ASPA CARNMT1 CARNS1 CNDP1 CNDP2 DDC FTCD HAL HDC HNMT MAOA MAOB UROC1

Column: 41467_2018_7232_MOESM4_ESM.xlsx-Sheet1-Tyrosine_Metabolism
Caption: by taking the absolute value of the log FC multiplied by the –log(adjusted p value):1\documentclass[1**2**]  Supplementary Dataset 2
Genes (35): ADH1A ADH1B ADH1C ADH4 ADH5 ADH6 ADH7 ALDH1A3 ALDH3A1 ALDH3B1 ALDH3B2 AOC2 AOC3 AOX1 COMT DBH DCT DDC FAH FAHD1 GOT1 GOT2 GSTZ1 HGD HPD IL4I1 MAOA MAOB MIF PNMT TAT TH TPO TYR TYRP1

Column: 41467_2018_7232_MOESM4_ESM.xlsx-Sheet1-Phenylalanine_Metabolism
Caption: by taking the absolute value of the log FC multiplied by the –log(adjusted p value):1\documentclass[1**2**]  Supplementary Dataset 2
Genes (17): ALDH1A3 ALDH3A1 ALDH3B1 ALDH3B2 AOC2 AOC3 DDC GLYAT GOT1 GOT2 HPD IL4I1 MAOA MAOB MIF PAH TAT

Column: 41467_2018_7232_MOESM4_ESM.xlsx-Sheet1-Tryptophan_Metabolism
Caption: by taking the absolute value of the log FC multiplied by the –log(adjusted p value):1\documentclass[1**2**]  Supplementary Dataset 2
Genes (40): AADAT AANAT ACAT1 ACAT2 ACMSD AFMID ALDH1B1 ALDH2 ALDH3A2 ALDH7A1 ALDH9A1 AOC1 AOX1 ASMT CAT CYP1A1 CYP1A2 CYP1B1 DDC ECHS1 EHHADH GCDH HAAO HADH HADHA IDO1 IDO2 IL4I1 INMT KMO KYAT1 KYAT3 KYNU MAOA MAOB OGDH OGDHL TDO2 TPH1 TPH2

Column: 41467_2018_7232_MOESM4_ESM.xlsx-Sheet1-Phenylalanine_Tyrosine_and_Tryptophan_Biosynthesis
Caption: by taking the absolute value of the log FC multiplied by the –log(adjusted p value):1\documentclass[1**2**]  Supplementary Dataset 2
Genes (5): GOT1 GOT2 IL4I1 PAH TAT

Column: 41467_2018_7232_MOESM4_ESM.xlsx-Sheet1-Beta-Alanine_Metabolism
Caption: by taking the absolute value of the log FC multiplied by the –log(adjusted p value):1\documentclass[1**2**]  Supplementary Dataset 2
Genes (31): ABAT ACADM ALDH1A3 ALDH1B1 ALDH2 ALDH3A1 ALDH3A2 ALDH3B1 ALDH3B2 ALDH6A1 ALDH7A1 ALDH9A1 AOC2 AOC3 CARNS1 CNDP1 CNDP2 DPYD DPYS ECHS1 EHHADH GAD1 GAD2 GADL1 HADHA HIBCH MLYCD SMOX SMS SRM UPB1

Column: 41467_2018_7232_MOESM4_ESM.xlsx-Sheet1-Taurine_and_Hypotaurine_Metabolism
Caption: by taking the absolute value of the log FC multiplied by the –log(adjusted p value):1\documentclass[1**2**]  Supplementary Dataset 2
Genes (11): ADO BAAT CDO1 CSAD GAD1 GAD2 GADL1 GGT1 GGT5 GGT6 GGT7

Column: 41467_2018_7232_MOESM4_ESM.xlsx-Sheet1-Selenocompound_Metabolism
Caption: by taking the absolute value of the log FC multiplied by the –log(adjusted p value):1\documentclass[1**2**]  Supplementary Dataset 2
Genes (16): CTH INMT KYAT1 KYAT3 MARS2 MTR PAPSS1 PAPSS2 PSTK SCLY SEPHS1 SEPHS2 SEPSECS TXNRD1 TXNRD2 TXNRD3

Column: 41467_2018_7232_MOESM4_ESM.xlsx-Sheet1-Glutathione_Metabolism
Caption: by taking the absolute value of the log FC multiplied by the –log(adjusted p value):1\documentclass[1**2**]  Supplementary Dataset 2
Genes (53): ANPEP G6PD GCLC GCLM GGCT GGT1 GGT5 GGT6 GGT7 GPX1 GPX2 GPX3 GPX4 GPX5 GPX6 GPX7 GPX8 GSR GSS GSTA1 GSTA2 GSTA3 GSTA4 GSTA5 GSTK1 GSTM1 GSTM2 GSTM3 GSTM4 GSTM5 GSTO1 GSTO2 GSTP1 GSTT1 GSTT2 GSTT2B HPGDS IDH1 IDH2 LAP3 MGST1 MGST2 MGST3 NAT8 ODC1 OPLAH PGD RRM1 RRM2 RRM2B SMS SRM TXNDC12

Column: 41467_2018_7232_MOESM4_ESM.xlsx-Sheet1-N-Glycan_Biosynthesis
Caption: by taking the absolute value of the log FC multiplied by the –log(adjusted p value):1\documentclass[1**2**]  Supplementary Dataset 2
Genes (49): ALG1 ALG10 ALG10B ALG11 ALG12 ALG13 ALG14 ALG2 ALG3 ALG5 ALG6 ALG8 ALG9 B4GALT1 B4GALT2 B4GALT3 DAD1 DDOST DOLK DOLPP1 DPAGT1 DPM1 DPM2 DPM3 FUT8 GANAB MAN1A1 MAN1A2 MAN1B1 MAN1C1 MAN2A1 MAN2A2 MGAT1 MGAT2 MGAT3 MGAT4A MGAT4B MGAT4C MGAT4D MGAT5 MGAT5B MOGS RPN1 RPN2 ST6GAL1 ST6GAL2 STT3A STT3B TUSC3

Column: 41467_2018_7232_MOESM4_ESM.xlsx-Sheet1-Mucin_Type_O-Glycan_Biosynthesis
Caption: by taking the absolute value of the log FC multiplied by the –log(adjusted p value):1\documentclass[1**2**]  Supplementary Dataset 2
Genes (31): B3GNT6 B4GALT5 C1GALT1 C1GALT1C1 GALNT1 GALNT10 GALNT11 GALNT12 GALNT13 GALNT14 GALNT15 GALNT16 GALNT17 GALNT18 GALNT2 GALNT3 GALNT4 GALNT5 GALNT6 GALNT7 GALNT8 GALNT9 GALNTL5 GALNTL6 GCNT1 GCNT3 GCNT4 POC1B-GALNT4 ST3GAL1 ST3GAL2 ST6GALNAC1

Column: 41467_2018_7232_MOESM4_ESM.xlsx-Sheet1-Other_Types_of_O-Glycan_Biosynthesis
Caption: by taking the absolute value of the log FC multiplied by the –log(adjusted p value):1\documentclass[1**2**]  Supplementary Dataset 2
Genes (31): B3GALT4 B3GAT1 B3GAT2 B3GLCT B4GALT1 B4GALT2 B4GALT3 CHST10 COLGALT1 COLGALT2 EOGT FUT4 FUT7 FUT9 GXYLT1 GXYLT2 LFNG MFNG MGAT5B OGT PLOD3 POFUT1 POFUT2 POGLUT1 POMGNT1 POMT1 POMT2 RFNG ST3GAL3 ST6GAL1 ST6GAL2

Column: 41467_2018_7232_MOESM4_ESM.xlsx-Sheet1-Glycosaminoglycan_Biosynthesis
Caption: by taking the absolute value of the log FC multiplied by the –log(adjusted p value):1\documentclass[1**2**]  Supplementary Dataset 2
Genes (54): B3GALT6 B3GAT3 B3GNT2 B3GNT7 B4GALT1 B4GALT2 B4GALT3 B4GALT4 B4GALT7 B4GAT1 CHPF CHPF2 CHST1 CHST11 CHST12 CHST13 CHST14 CHST15 CHST2 CHST3 CHST4 CHST6 CHST7 CHSY1 CHSY3 CSGALNACT1 CSGALNACT2 DSE EXT1 EXT2 EXTL1 EXTL2 EXTL3 FUT8 GLCE HS2ST1 HS3ST1 HS3ST2 HS3ST3A1 HS3ST3B1 HS3ST5 HS6ST1 HS6ST2 HS6ST3 NDST1 NDST2 NDST3 NDST4 ST3GAL1 ST3GAL2 ST3GAL3 UST XYLT1 XYLT2

Column: 41467_2018_7232_MOESM4_ESM.xlsx-Sheet1-Glycosaminoglycan_Degradation
Caption: by taking the absolute value of the log FC multiplied by the –log(adjusted p value):1\documentclass[1**2**]  Supplementary Dataset 2
Genes (19): ARSB GALNS GLB1 GNS GUSB HEXA HEXB HGSNAT HPSE HPSE2 HYAL1 HYAL2 HYAL3 HYAL4 IDS IDUA NAGLU SGSH SPAM1

Column: 41467_2018_7232_MOESM4_ESM.xlsx-Sheet1-Glycosphosphatidylinositol
Caption: by taking the absolute value of the log FC multiplied by the –log(adjusted p value):1\documentclass[1**2**]  Supplementary Dataset 2
Genes (25): DPM2 GPAA1 GPLD1 PGAP1 PIGA PIGB PIGC PIGF PIGG PIGH PIGK PIGL PIGM PIGN PIGO PIGP PIGQ PIGS PIGT PIGU PIGV PIGW PIGX PIGY PIGZ

Column: 41467_2018_7232_MOESM4_ESM.xlsx-Sheet1-Glycosphingolipid_Biosynthesis
Caption: by taking the absolute value of the log FC multiplied by the –log(adjusted p value):1\documentclass[1**2**]  Supplementary Dataset 2
Genes (46): A3GALT2 A4GALT ABO B3GALNT1 B3GALT1 B3GALT2 B3GALT4 B3GALT5 B3GNT2 B3GNT3 B3GNT4 B3GNT5 B4GALNT1 B4GALT1 B4GALT2 B4GALT3 B4GALT4 B4GAT1 FUT1 FUT2 FUT3 FUT4 FUT5 FUT6 FUT7 FUT9 GBGT1 GCNT2 GLA GLB1 HEXA HEXB NAGA SLC33A1 ST3GAL1 ST3GAL2 ST3GAL3 ST3GAL4 ST3GAL5 ST3GAL6 ST6GALNAC3 ST6GALNAC4 ST6GALNAC5 ST6GALNAC6 ST8SIA1 ST8SIA5

Column: 41467_2018_7232_MOESM4_ESM.xlsx-Sheet1-Other_Glycan_Degradation
Caption: by taking the absolute value of the log FC multiplied by the –log(adjusted p value):1\documentclass[1**2**]  Supplementary Dataset 2
Genes (18): AGA ENGASE FUCA1 FUCA2 GBA1 GBA2 GLB1 HEXA HEXB HEXD MAN2B1 MAN2B2 MAN2C1 MANBA NEU1 NEU2 NEU3 NEU4

Column: 41467_2018_7232_MOESM4_ESM.xlsx-Sheet1-Vitamin_B6_Metabolism
Caption: by taking the absolute value of the log FC multiplied by the –log(adjusted p value):1\documentclass[1**2**]  Supplementary Dataset 2
Genes (6): AOX1 PDXK PDXP PHOSPHO2 PNPO PSAT1

Column: 41467_2018_7232_MOESM4_ESM.xlsx-Sheet1-Pantothenate_and_CoA_Biosynthesis
Caption: by taking the absolute value of the log FC multiplied by the –log(adjusted p value):1\documentclass[1**2**]  Supplementary Dataset 2
Genes (18): AASDHPPT BCAT1 BCAT2 COASY DPYD DPYS ENPP1 ENPP3 GADL1 PANK1 PANK2 PANK3 PANK4 PPCDC PPCS UPB1 VNN1 VNN2

Column: 41467_2018_7232_MOESM4_ESM.xlsx-Sheet1-Porphyrin_and_Chlorophyll_Metabolism
Caption: by taking the absolute value of the log FC multiplied by the –log(adjusted p value):1\documentclass[1**2**]  Supplementary Dataset 2
Genes (42): ALAD ALAS1 ALAS2 BLVRA BLVRB COX10 COX15 CP CPOX EARS2 EPRS1 FECH FXN GUSB HCCS HEPH HMBS HMOX1 HMOX2 MMAB PPOX UGT1A1 UGT1A10 UGT1A3 UGT1A4 UGT1A5 UGT1A6 UGT1A7 UGT1A8 UGT1A9 UGT2A1 UGT2A2 UGT2A3 UGT2B10 UGT2B11 UGT2B15 UGT2B17 UGT2B28 UGT2B4 UGT2B7 UROD UROS

Column: 41467_2018_7232_MOESM4_ESM.xlsx-Sheet1-Ubiquinone_and_other_Terpenoid-Quinone_Biosynthesis
Caption: by taking the absolute value of the log FC multiplied by the –log(adjusted p value):1\documentclass[1**2**]  Supplementary Dataset 2
Genes (11): COQ2 COQ3 COQ5 COQ6 COQ7 GGCX HPD NQO1 TAT VKORC1 VKORC1L1

Column: 41467_2018_7232_MOESM4_ESM.xlsx-Sheet1-Terpenoid_Backbone_Biosynthesis
Caption: by taking the absolute value of the log FC multiplied by the –log(adjusted p value):1\documentclass[1**2**]  Supplementary Dataset 2
Genes (22): ACAT1 ACAT2 DHDDS FDPS FNTA FNTB GGPS1 HMGCR HMGCS1 HMGCS2 ICMT IDI1 IDI2 MVD MVK NUS1 PCYOX1 PDSS1 PDSS2 PMVK RCE1 ZMPSTE24

Column: 41467_2018_7232_MOESM4_ESM.xlsx-Sheet1-Caffiene_Metabolism
Caption: by taking the absolute value of the log FC multiplied by the –log(adjusted p value):1\documentclass[1**2**]  Supplementary Dataset 2
Genes (5): CYP1A2 CYP2A6 NAT1 NAT2 XDH

Column: 41467_2018_7232_MOESM4_ESM.xlsx-Sheet1-Neomycin_Kanamysin_and_Gentamicin_Biosynthesis
Caption: by taking the absolute value of the log FC multiplied by the –log(adjusted p value):1\documentclass[1**2**]  Supplementary Dataset 2
Genes (5): GCK HK1 HK2 HK3 HKDC1

Column: 41467_2018_7232_MOESM4_ESM.xlsx-Sheet1-Metabolism_of_Xenobiotics_by_Cytochrome_P450
Caption: by taking the absolute value of the log FC multiplied by the –log(adjusted p value):1\documentclass[1**2**]  Supplementary Dataset 2
Genes (73): ADH1A ADH1B ADH1C ADH4 ADH5 ADH6 ADH7 AKR1C1 AKR7A2 AKR7A3 ALDH1A3 ALDH3A1 ALDH3B1 ALDH3B2 CBR1 CBR3 CYP1A1 CYP1A2 CYP1B1 CYP2A13 CYP2A6 CYP2B6 CYP2C9 CYP2D6 CYP2E1 CYP2F1 CYP2S1 CYP3A4 CYP3A5 DHDH EPHX1 GSTA1 GSTA2 GSTA3 GSTA4 GSTA5 GSTK1 GSTM1 GSTM2 GSTM3 GSTM4 GSTM5 GSTO1 GSTO2 GSTP1 GSTT1 GSTT2 GSTT2B HPGDS HSD11B1 MGST1 MGST2 MGST3 SULT2A1 UGT1A1 UGT1A10 UGT1A3 UGT1A4 UGT1A5 UGT1A6 UGT1A7 UGT1A8 UGT1A9 UGT2A1 UGT2A2 UGT2A3 UGT2B10 UGT2B11 UGT2B15 UGT2B17 UGT2B28 UGT2B4 UGT2B7

Column: 41467_2018_7232_MOESM4_ESM.xlsx-Sheet1-Drug_Metabolism_by_Cytochrome_P450
Caption: by taking the absolute value of the log FC multiplied by the –log(adjusted p value):1\documentclass[1**2**]  Supplementary Dataset 2
Genes (69): ADH1A ADH1B ADH1C ADH4 ADH5 ADH6 ADH7 ALDH1A3 ALDH3A1 ALDH3B1 ALDH3B2 AOX1 CYP1A2 CYP2A6 CYP2B6 CYP2C19 CYP2C8 CYP2C9 CYP2D6 CYP2E1 CYP3A4 CYP3A5 FMO1 FMO2 FMO3 FMO4 FMO5 GSTA1 GSTA2 GSTA3 GSTA4 GSTA5 GSTK1 GSTM1 GSTM2 GSTM3 GSTM4 GSTM5 GSTO1 GSTO2 GSTP1 GSTT1 GSTT2 GSTT2B HPGDS MAOA MAOB MGST1 MGST2 MGST3 UGT1A1 UGT1A10 UGT1A3 UGT1A4 UGT1A5 UGT1A6 UGT1A7 UGT1A8 UGT1A9 UGT2A1 UGT2A2 UGT2A3 UGT2B10 UGT2B11 UGT2B15 UGT2B17 UGT2B28 UGT2B4 UGT2B7

Column: 41467_2018_7232_MOESM4_ESM.xlsx-Sheet1-Drug_Metabolism_by_other_enzymes
Caption: by taking the absolute value of the log FC multiplied by the –log(adjusted p value):1\documentclass[1**2**]  Supplementary Dataset 2
Genes (46): CDA CES1 CES2 CYP2A6 CYP3A4 DPYD DPYS GMPS GUSB HPRT1 IMPDH1 IMPDH2 ITPA NAT1 NAT2 TK1 TK2 TPMT TYMP UCK1 UCK2 UCKL1 UGT1A1 UGT1A10 UGT1A3 UGT1A4 UGT1A5 UGT1A6 UGT1A7 UGT1A8 UGT1A9 UGT2A1 UGT2A2 UGT2A3 UGT2B10 UGT2B11 UGT2B15 UGT2B17 UGT2B28 UGT2B4 UGT2B7 UMPS UPB1 UPP1 UPP2 XDH

Column: 41467_2018_7232_MOESM11_ESM.xlsx-Sheet1-Pentose_Glucuronate_Interconversion_Heatmap
Caption: a min to max calculation (Eq. 3):3\documentclass[12pt]{minimal} \usepackage{amsmath} \usepackage{wasysym} \usepackage{amsfonts} \usepackage{amssymb} \usepackage{amsbsy} \usepackage{mathrsfs} \usepackage{upgreek} \setlength{\oddsidemargin}{-6**9**  Supplementary Dataset 9
Genes (49): AKR1A1 AKR1B1 AKR1B10 ALDH1B1 ALDH2 ALDH3A2 AMD1 AZIN1 CRYL1 DCXR DHDH GUSB KL MAT2A MAT2B OAZ1 OAZ2 OAZ3 ODC1 PAOX RPE RPEL1 SAT1 SMOX SMS SORD SRM UGDH UGP2 UGT1A1 UGT1A10 UGT1A3 UGT1A4 UGT1A5 UGT1A6 UGT1A7 UGT1A8 UGT1A9 UGT2A1 UGT2A2 UGT2A3 UGT2B10 UGT2B11 UGT2B15 UGT2B17 UGT2B28 UGT2B4 UGT2B7 XYLB
